Paper: PMC3609867
Source: Rummagene, which extracts columns of genes from supplementary tables. Genes are given as human symbols even where the study used another organism, and not in the table's order.

Column: v1.xml-Table_1-Gene_symbol
Genes (32): MYC, CCND3, TCF3, CD79B, NOA1, SGK1, ID3, FLYWCH1, KANK2, GNA13, MYO18A, SMARCA4, TP53, DHCR7, PCBP1, MYD88, GTSE1, ZNF85, EXOSC6, WHAMM, BCL2, NCOR2, WDR90, HERC1, DDX3X, REV3L, ERAP1, EZH2, MKI67, YY1AP1, FOXO1, ELP2
